Paper: PMC8111898
Gene lists read by software from the paper's tables and supplementary files (Rummagene). Names were converted to human gene symbols, whatever the organism studied; row order is not kept.

Column: 13287_2021_2336_MOESM1_ESM.docx-0-cytokine; 13287_2021_2336_MOESM1_ESM.docx-1-cytokine
Caption: (15s), and 72°C (10s). Gene expression was determined by using the BioRad CFX Manager **3**  Additional file 1: Supplement Figure 1. Detection of adipocytes in unfixed granulation tissue. Intra-vital confocal microscopy single channel images of unfixed granulation tissue compared with subcutaneous fat tissue (merge displayed in Fig. 1b) stained with BODIPY-493/503 to highlight lipid droplets, wheat germ agglutinin (CF®555 WGA) to highlight ECM substrates and cell morphology (N-acetyl-D-glucosamine and sialic acid present in hyaluronan and other heterogeneous polysaccharides), and Hoechst 33342 staining for nuclei. Supplement Figure 2. PPARG overexpression in day 3 differentiated cells. Representative immunoblotting of PPARG- or puromycin overexpressing human ASC subjected to in vitro differentiation for 3 days in the presence of macrophage-CM. Supplement Figure 3. Numbers of NCT-regulated cytokines. Comparison of cytokines with greater than two-fold change in response to NCT-treatment in various CM. Shown are the total number of regulated cytokines per CM (Set Size), and the number of regulated cytokines found exclusively in one CM or shared between different CM types (Intersection Size). Intersections between different CM types are indicated with connected black dots, single dots indicate a single CM. As shown, 22, 7, 6 and 2 cytokines were found exclusively regulated by M(IFNG/LPS), Mo, M0 and M(IL4/IL13) respectively. Four cytokines were similarly regulated in M(IFNG/LPS) and Mo, 3 in M(IFNG/LPS) and M0, 2 in M0 and M(IL4/IL13), 1 in M(IFNG/LPS) and M(IL4/IL13), and 2 in M(IFNG/LPS), M0 and M(IL4/IL13). Supplement Figure 4. Efficacy of IL1RA to inhibit anti-adipogenic effect of IL1B. IL1B receptor mediated signaling was inhibited by the addition of 100ng/ml recombinant IL1RA. Effect on adipocyte differentiation was evaluated by flow cytometry assessing numbers of lipid-laden cells. Values depict the percentage of lipid-laden adipocytes as a percentage of untreated control cells (0ng IL1B) that emit green fluorescence after staining with BODIPY-493/503, n=3. Statistical significance was determined by using non parametric unpaired Student’s t-test. Data are shown as mean ± SEM. Asterisks indicate p-values < 0.05 (*). Supplement Table 1. Table with log2 cytokine protein expression levels used to generate the heatmap in Fig. 2c. (1) and (2) depict values obtained from two independent measurements. Supplement Table 2. Regulation of cytokines by NCT co-treatment in various CM. Contains log2 fold change (M) and log2 average (A) values representing the extent of regulation, and average expression, of cytokines following NCT co-treatment of CM (e.g. a comparison of NCT co-treated Mo cells against untreated Mo cells). Supplement Table 3. List of Primers used for quantitative RT-PCR
Genes (76): ANG CCL1 CCL11 CCL13 CCL15 CCL17 CCL18 CCL20 CCL22 CCL23 CCL24 CCL26 CCL4 CCL5 CCL7 CCL8 CSF1 CSF2 CSF3 CX3CL1 CXCL1 CXCL10 CXCL12 CXCL13 CXCL5 CXCL6 CXCL8 CXCL9 EGF FGF4 FGF6 FGF7 FGF9 FLT3LG GDNF HGF IFNG IGF1 IGFBP1 IGFBP2 IGFBP3 IGFBP4 IL10 IL12B IL13 IL15 IL16 IL1A IL1B IL2 IL3 IL4 IL5 IL6 IL7 KITLG LEP LIF LTA MIF NTF3 NTF4 OSM PIGF PPBP SPP1 TGFB1 TGFB2 TGFB3 THPO TIMP1 TIMP2 TNF TNFRSF11B TNFSF14 VEGFA
